Paper: PMC9450692
Gene lists read by software from the paper's tables and supplementary files (Rummagene). Names were converted to human gene symbols, whatever the organism studied; row order is not kept.

Column: Table_2.xlsx-Table_S2_The_differentially_exp-The_differentially_expressed_Pyroptosis-related_genes_between_BLCA_and_normal_tissues
Caption: Click here for additional data file
Genes (14): BAK1, BAX, CASP3, CASP8, CASP9, CHMP3, CHMP4B, CHMP4C, CHMP7, ELANE, HMGB1, IL6, PYCARD, TREM2
